Source: Rummagene, which extracts columns of genes from supplementary tables. Genes are given as human symbols even where the study used another organism, and not in the table's order.

Genes (14): CCR7 CD27 CD4 CD44 CD69 CD8A CXCR3 CXCR5 FAS IL7R ITGAE KLRG1 LAMP1 SELL
Column: sciadv.ady2643_sm.pdf-4-Antibody

Paper: PMC12309669
